Paper: PMC5396474
Source: Rummagene, which extracts columns of genes from supplementary tables. Genes are given as human symbols even where the study used another organism, and not in the table's order.

Column: IJG2017-1674827.nxml--Gene_symbol
Caption: affected the miRNA binding, we manually compiled nine experimentally confirmed tarSNPs using text mining (**Table 2**)  Experimental validated miRNA polymorphisms and their predictions in Mir2Drug databasesAGTR1MDM4BMPR1BNPAS2KLRG1HTR3EGATA4ZNF350TGFBR1
Genes (9): AGTR1, BMPR1B, GATA4, HTR3E, KLRG1, MDM4, NPAS2, TGFBR1, ZNF350
